Paper: PMC7179948
Gene lists read by software from the paper's tables and supplementary files (Rummagene). Names were converted to human gene symbols, whatever the organism studied; row order is not kept.

Column: pcbi.1007829.s016.csv--gene; pcbi.1007829.s018.csv--gene
Caption: in 27 out of the 39 regions, without the use of any additional data (**S1**)  T1D adjusted 95% credible set results.(CSV)  Click here for additional data file
Genes (27): CTSH, CCR7, IL7R, PTPN22, BCAR1, DEXI, UBASH3A, GPR183, BACH2, CCR5, TYK2, FUT2, SH2B3, IKZF4, CD69, IFIH1, AFF3, IL27, GLIS3, PTPN2, IL2RA, IL10, CD226, CTLA4, ICOSLG, RASGRP1, IKZF1
